Paper: PMC4021393
Source: Rummagene, which extracts columns of genes from supplementary tables. Genes are given as human symbols even where the study used another organism, and not in the table's order.

Column: 1471-2407-14-246-S1.xlsx-Sheet1-Unnamed_1
Caption: on the genes involved in ‘DNA Replication, Recombination and Repair’ molecular mechanisms. In total, **1**  Additional file 1Genes involved in DNA replication, recombination, and repair mechanisms  Click here for file
Genes (123): ABL1, ACTC1, ANXA7, APBB1, ARHGEF10, ARID1A, ATF7IP2, ATP5F1B, ATP5ME, ATP5PD, ATP5PO, ATRX, BAZ1B, BCL2, BCL2L1, BLM, BRCA1, BRCA2, BRCC3, BRIP1, BUB3, CASP8, CD79B, CEBPA, CENPC, CENPF, CEP192, CHAF1A, CHRNA4, CIT, CLSPN, CSNK1E, DCLRE1A, DCLRE1B, DNA2, ECT2, EME1, ENTPD1, ERBB2, ERCC6, EVL, EXO1, FANCD2, FANCI, FANCL, FANCM, FGF2, GPSM2, HDAC4, HELLS, HERC2, HLTF, HMGB1, HMGN1, HMGN2, HRAS, HSP90AA1, HSPA1A, HSPA8, HUWE1, INCENP, MACF1, MMS22L, MOB2, MYBL1, NCAPG2, NCAPH, NDC1, NDE1, NDEL1, NEK2, NR2C2, NSF, NUP107, NUP98, NUSAP1, OGG1, PARP2, PARPBP, PMS2, POLQ, PPP2R1A, PPP2R5A, PTPA, PTPN11, RAD18, RAD23B, RAD51, RAD51C, RAD54B, RAD54L, RALBP1, RARA, RCC1, RPS27L, SAFB, SGO1, SIRT6, SKA2, SMARCA2, SMARCA4, SMARCB1, SMC2, SMC4, STAT3, SYCE2, TCEA1, TDP1, TGFB1, THOC1, TIMELESS, TLK2, TNFAIP1, U2AF1, UBE2T, UHRF1, USP1, USP3, VCP, WWC1, XRCC2, XRCC3, ZWINT

Column: 1471-2407-14-246.pdf-5-Gene_symbol
Genes (17): ATF1, BLM, BRCA1, BRCA2, BRCC3, BRIP1, E2F2, E2F4, FANCB, FANCD2, FANCL, FANCM, HLTF, RAD51, RFC1, SMARCA2, SMARCA4
